Source: Rummagene, which extracts columns of genes from supplementary tables. Genes are given as human symbols even where the study used another organism, and not in the table's order.

Genes (5): BAX, EFS, EIF2AK3, GAPDH, PMAIP1
Column: 41420_2025_Article_2539.nxml-Table_1-Gene

Paper: PMC12119965
